Paper: PMC9205105
Source: Rummagene, which extracts columns of genes from supplementary tables. Genes are given as human symbols even where the study used another organism, and not in the table's order.

Column: 12885_2022_9765_MOESM2_ESM.xls-殷T1_vs_T2_fc1_2_pval0_05-S2_The_protein_expression_of_high_fibrosis_HF_group_and_low_fibrosis_LF_group_tissues
Caption: The raw data of the study was in the supplementary material S1 and S**2**  Additional file 2. The protein expression of high fibrosis (HF) group and low fibrosis (LF) group tissues
Genes (15): IL6R TFPI2 TLR1 IL7 IL17A IL9 KIRREL3 CTLA4 DKK1 CXCL11 PIGF FGF19 GDF2 EPYC CDNF
